Paper: PMC11368688 (part 29 of 34)
Source: Rummagene, which extracts columns of genes from supplementary tables. Genes are given as human symbols even where the study used another organism, and not in the table's order.

Column: mmc3.xlsx-RPE_subcellular_localisation-Unnamed_704
Genes (10): ACTR1A AP1S2 ATIC C2CD5 CNN3 FASN MRPS9 NUP98 SMCHD1 SRRM1

Column: mmc3.xlsx-RPE_subcellular_localisation-Unnamed_705
Genes (10): CNN3 CUL1 IGF2BP3 NSDHL SCD5 SLC25A10 SMCHD1 SRP9 STBD1 USO1

Column: mmc3.xlsx-RPE_subcellular_localisation-Unnamed_706
Genes (10): AP1S2 CUL1 DNM1L FKBP10 GBP1 GNB2 LMNB2 NDUFB3 NSDHL SRSF1

Column: mmc3.xlsx-RPE_subcellular_localisation-Unnamed_707
Genes (10): BGN CNTN1 COX4I1 CPNE1 GBP1 LMNB2 PRKCB RDH10 SDCBP SMARCA1

Column: mmc3.xlsx-RPE_subcellular_localisation-Unnamed_708
Genes (10): ADAM10 ANKFY1 ARFGEF2 BGN CAT KRT8 PCBP1 RBM10 SMARCA1 SSR4

Column: mmc3.xlsx-RPE_subcellular_localisation-Unnamed_709
Genes (10): ARFGEF2 CLTA EXOSC2 H1-10 HNRNPC RAP2B RBM10 RTCA SEC22B YWHAG

Column: mmc3.xlsx-RPE_subcellular_localisation-Unnamed_710
Genes (10): EXOSC2 H1-10 MTA1 NUMB POLR1C PREB PRMT5 RPTOR SLC16A3 SSPN

Column: mmc3.xlsx-RPE_subcellular_localisation-Unnamed_711
Genes (10): ANKFY1 LRPPRC MTA1 POLR1C RCN2 RPL13 RPL27 SEC61A1 SET SHMT2

Column: mmc3.xlsx-RPE_subcellular_localisation-Unnamed_712
Genes (10): ARL3 DIPK2A GLUL HSP90AA1 NUP62 RAB38 SEC22B SET SHMT2 SPTAN1

Column: mmc3.xlsx-RPE_subcellular_localisation-Unnamed_713
Genes (10): ADPRS DNAJC3 EEF2 HSP90AA1 PKM PPIG PTGIS RER1 SF3B1 SPTAN1

Column: mmc3.xlsx-RPE_subcellular_localisation-Unnamed_714
Genes (10): ADPRS CBX3 KRT17 MACROH2A2 MARCKS PITPNB SF3B1 SLC37A4 SSR1 WBP11

Column: mmc3.xlsx-RPE_subcellular_localisation-Unnamed_715
Genes (10): CBX3 CLTB DHX15 HDAC1 LLGL1 LMNB1 MACROH2A2 RAB18 RAP2A STIM1

Column: mmc3.xlsx-RPE_subcellular_localisation-Unnamed_716
Genes (10): ACO1 DHX15 EHD1 FIP1L1 HDAC1 IMPDH2 MBOAT7 NUP133 RAB18 SRC

Column: mmc3.xlsx-RPE_subcellular_localisation-Unnamed_717
Genes (10): AIFM2 C3 CLTC DPYSL2 FIP1L1 PDIA5 PSMA6 RCC1 SARNP SRC

Column: mmc3.xlsx-RPE_subcellular_localisation-Unnamed_718
Genes (10): BANF1 DES EHD1 HYOU1 IPO5 MTDH MYO1D RCC1 SARNP VASP

Column: mmc3.xlsx-RPE_subcellular_localisation-Unnamed_719
Genes (10): CLIC4 CLTC COL12A1 DES MTDH SART1 SNX12 SYMPK THOC1 TUBB

Column: mmc3.xlsx-RPE_subcellular_localisation-Unnamed_721
Genes (10): AP2B1 ARL2 ELOB FBP2 GANAB GYG1 KRT2 LMNB2 PADI2 SH3GLB1

Column: mmc3.xlsx-RPE_subcellular_localisation-Unnamed_722
Genes (10): BGN CROCC GYG1 OSTF1 PADI2 PRDX1 RCC1L RPL4 SERPINB6 SYNGR3

Column: mmc3.xlsx-RPE_subcellular_localisation-Unnamed_723
Genes (10): AP2A2 ASH2L CROCC DHRS3 HNRNPK MAP2K2 OSTF1 PFAS PMPCB WASHC4

Column: mmc3.xlsx-RPE_subcellular_localisation-Unnamed_724
Genes (9): ASH2L CSE1L FDFT1 HNRNPK PDS5B PPP1R10 PTPN11 SNAP23 SRPRA

Column: mmc3.xlsx-RPE_subcellular_localisation-Unnamed_725
Genes (9): ATP1B2 EXOSC10 MAPK3 PAK2 PPP1R10 PRODH PTPN11 TMED9 TUBB4B

Column: mmc3.xlsx-RPE_subcellular_localisation-Unnamed_726
Genes (9): AP2B1 ARFGAP1 DAD1 DDX18 EXOSC10 HNRNPA1 SYNGR1 TUBB4B XRN2

Column: mmc3.xlsx-RPE_subcellular_localisation-Unnamed_727
Genes (9): BRD4 HNRNPA1 LMAN1 MTA1 SERPINB6 SF1 SUMF2 TOLLIP XRN2

Column: mmc3.xlsx-RPE_subcellular_localisation-Unnamed_768
Genes (9): AP1B1 CDC73 ITGA3 MAP2K2 NONO PGM5 RPS8 TPR TTC7B

Column: mmc3.xlsx-RPE_subcellular_localisation-Unnamed_769
Genes (9): DHX9 HIP1 MAPK3 PPP5C RPS8 SMU1 SSRP1 TMCC2 TPR

Column: mmc3.xlsx-RPE_subcellular_localisation-Unnamed_770
Genes (9): ABCA7 DCN DHX9 MTA2 NDUFS2 NME1 PAFAH1B1 SMU1 SYNE2

Column: mmc3.xlsx-RPE_subcellular_localisation-Unnamed_771
Genes (9): ADAR AKAP8L NDUFS2 PAFAH1B1 PDCD4 SYP VAMP3 ZC3HC1 ZFYVE16

Column: mmc3.xlsx-RPE_subcellular_localisation-Unnamed_772
Genes (9): ADAR AKAP8L ECHS1 EPB41L1 HSPB8 LSS RFC2 TYR WTAP

Column: mmc3.xlsx-RPE_subcellular_localisation-Unnamed_773
Genes (9): AP2A1 ECHS1 HACL2 ISYNA1 LSS MBP PPM1B S100A7 SLC2A3

Column: mmc3.xlsx-RPE_subcellular_localisation-Unnamed_776
Genes (9): DDX3X DKC1 EPB41L2 FKBP1A HNRNPU ITGB4 NDUFS3 NUP214 RPRD2

Column: mmc3.xlsx-RPE_subcellular_localisation-Unnamed_777
Genes (9): ATP5PB BCAS2 FKBP1A GTF3C3 KDM1A MYO1C RANBP2 UGP2 UQCRC1

Column: mmc3.xlsx-RPE_subcellular_localisation-Unnamed_778
Genes (9): CDH3 DKC1 DLD KDM1A RBM15 SNU13 TFRC TUBB UCHL1

Column: mmc3.xlsx-RPE_subcellular_localisation-Unnamed_779
Genes (9): ATAD1 ATP5PB CUX1 CXADR DNASE1L1 GPC1 PSMD5 SNU13 SUN1

Column: mmc3.xlsx-RPE_subcellular_localisation-Unnamed_780
Genes (9): ABCD3 APP NCOR2 RAB5B RBM15 SRR SUN1 TUBB4A VCL

Column: mmc3.xlsx-RPE_subcellular_localisation-Unnamed_781
Genes (9): ACADM AKR1B1 CAMK2D COL4A2 CUL3 DNASE1L1 NCOR2 NDUFB7 TRIOBP

Column: mmc3.xlsx-RPE_subcellular_localisation-Unnamed_782
Genes (9): ABCD3 BSCL2 CSTA NUP205 PGAM1 RPL7 SNAP29 TFIP11 TRIOBP

Column: mmc3.xlsx-RPE_subcellular_localisation-Unnamed_783
Genes (9): ACADM CNTNAP1 KIF2A MATR3 PGM1 RAP1GDS1 SF3A1 TFIP11 VBP1

Column: mmc3.xlsx-RPE_subcellular_localisation-Unnamed_784
Genes (9): ADK ATP6V0A1 ELAVL1 KIF2A MAOA MTOR PGAM1 SMARCA1 SNRPD3

Column: mmc3.xlsx-RPE_subcellular_localisation-Unnamed_785
Genes (9): CCT8 CDC5L ELAVL1 MACF1 PGM1 PTPN11 RAB10 RTCB TAPT1

Column: mmc3.xlsx-RPE_subcellular_localisation-Unnamed_786
Genes (9): ADD1 COA7 MAGT1 MARK2 MYH9 SCAF4 SMARCA1 TAPT1 TUBB4B

Column: mmc3.xlsx-RPE_subcellular_localisation-Unnamed_787
Genes (9): CDC5L DCTN1 HSP90AB1 MARK2 MYO7A PDPR PHF5A PRDX6 TMEM175

Column: mmc3.xlsx-RPE_subcellular_localisation-Unnamed_788
Genes (9): APPL1 COA7 DPP7 FHL2 ILF2 MYO7A NUP43 SCARB2 SUPT16H

Column: mmc3.xlsx-RPE_subcellular_localisation-Unnamed_789
Genes (9): ANXA3 ATP6V1D FHL2 HSP90AB1 KPNB1 NOS1AP PMPCA RPL31 SNRPD2

Column: mmc3.xlsx-RPE_subcellular_localisation-Unnamed_790
Genes (9): CD47 CTBP1 DPP7 EIF5 EXOSC2 FERMT2 RBM4 RPL31 SLC12A7

Column: mmc3.xlsx-RPE_subcellular_localisation-Unnamed_791
Genes (9): CREB1 EPB41L3 MTHFD1 PIP PMPCA POLR1C RBM4 SDHA SLC26A11

Column: mmc3.xlsx-RPE_subcellular_localisation-Unnamed_795
Genes (9): CSTF2 DCAF1 NENF RAVER1 SMARCA4 SPTAN1 STAG2 TPM4 VDAC1

Column: mmc3.xlsx-RPE_subcellular_localisation-Unnamed_796
Genes (9): CNPY3 EPB41 GNL3 NUTF2 PRKAR2A SF3A3 SLC30A1 SMARCA4 ZFPL1

Column: mmc3.xlsx-RPE_subcellular_localisation-Unnamed_797
Genes (9): ADPRS CLCN2 CSTF2 CYB5R1 GNL3 NUP35 PFKM PPP2CB TOP2B

Column: mmc3.xlsx-RPE_subcellular_localisation-Unnamed_798
Genes (9): ALDH3A2 CPT1A IWS1 NFIC PAF1 PPA1 SF3A3 TOP2B TPR

Column: mmc3.xlsx-RPE_subcellular_localisation-Unnamed_799
Genes (9): ACTL6A ADPRS APEH HNRNPL MACROH2A2 NFIC RPL21 TCIRG1 VTA1

Column: mmc3.xlsx-RPE_subcellular_localisation-Unnamed_800
Genes (9): ACTL6A GPX4 HDAC1 MAD2L1 POLDIP3 PPA1 S100A6 SF3A2 SRI

Column: mmc3.xlsx-RPE_subcellular_localisation-Unnamed_801
Genes (9): ANXA11 CRKL MACROH2A2 PIK3C2A POLDIP3 S100A7 SGTA SRC TCERG1

Column: mmc3.xlsx-RPE_subcellular_localisation-Unnamed_802
Genes (9): AK5 ANXA11 HDAC1 HMGA1 NDUFA9 NPM1 SNX27 SRSF3 TBCB

Column: mmc3.xlsx-RPE_subcellular_localisation-Unnamed_803
Genes (9): CDC37 EWSR1 HMGA1 NDUFA8 SEC63 SRC TMPO TRA2A WARS1

Column: mmc3.xlsx-RPE_subcellular_localisation-Unnamed_804
Genes (9): ACTA2 EWSR1 FABP5 GSK3A L2HGDH PDLIM7 SRSF3 SRSF4 SV2A

Column: mmc3.xlsx-RPE_subcellular_localisation-Unnamed_805
Genes (9): ACTA2 LAMB1 NDUFA8 PLS3 RAD21 RCC1 RPL6 SLC27A2 UFL1

Column: mmc3.xlsx-RPE_subcellular_localisation-Unnamed_806
Genes (9): ADD3 ATP6AP1 CPSF2 IGF1R ILF3 NAMPT NFS1 RPL6 SRSF4

Column: mmc3.xlsx-RPE_subcellular_localisation-Unnamed_807
Genes (9): CKB DNASE1L1 FDPS ILF3 MFGE8 NDRG1 OGDHL PLOD3 RCC1

Column: mmc3.xlsx-RPE_subcellular_localisation-Unnamed_808
Genes (9): HNRNPH1 IQGAP1 NDRG1 NFS1 PPIB PRPF4 SLC30A7 TBL1XR1 YKT6

Column: mmc3.xlsx-RPE_subcellular_localisation-Unnamed_809
Genes (9): CLIC4 DHX30 GOLGA4 NSDHL NUDT21 OGDHL SUPT4H1 TBL1XR1 UQCRC2

Column: mmc3.xlsx-RPE_subcellular_localisation-Unnamed_810
Genes (9): DCTD DDX5 DHX30 HMGCL NDUFB10 PRPF4 RFC5 SRRM2 TMED5

Column: mmc3.xlsx-RPE_subcellular_localisation-Unnamed_811
Genes (9): ANK2 CLIC4 DCTN2 DDB1 GALNT1 GBP1 HNRNPR PRPF19 RFC5

Column: mmc3.xlsx-RPE_subcellular_localisation-Unnamed_812
Genes (9): DCTN2 FXR1 HMGCL HNRNPUL2 LMBRD1 NPC1 PDHX RING1 STMN1

Column: mmc3.xlsx-RPE_subcellular_localisation-Unnamed_813
Genes (9): AP1B1 EMP3 HNRNPR HSPG2 PDCD6IP PGAM1 POLR2G SART3 STMN1

Column: mmc3.xlsx-RPE_subcellular_localisation-Unnamed_814
Genes (9): BCAM HSPA4 MBD3 NUP107 PADI2 PDCD6IP PGM1 RAD23B RING1

Column: mmc3.xlsx-RPE_subcellular_localisation-Unnamed_815
Genes (9): GNAS GOLGA2 HSPG2 KRR1 MBD3 PDS5A SDHB TES TIMM44

Column: mmc3.xlsx-RPE_subcellular_localisation-Unnamed_816
Genes (9): CELSR2 GAPDH GOLGA2 PADI2 PLPP3 POGLUT2 SLC2A1 STIP1 TMEM43

Column: mmc3.xlsx-RPE_subcellular_localisation-Unnamed_817
Genes (9): ACP1 CDC50A DDX46 DHCR24 HINT1 HNRNPK SDHB SLC2A1 XRCC6

Column: mmc3.xlsx-RPE_subcellular_localisation-Unnamed_818
Genes (9): ATP6V1H CAMSAP3 DDX46 DHX16 HSP90AB1 MTREX POGLUT2 PRKCB RHOB

Column: mmc3.xlsx-RPE_subcellular_localisation-Unnamed_819
Genes (9): ATP6V1C2 CAMSAP3 CEBPB DBNL DPP7 HNRNPK MYO1C NUP155 PPP1R10

Column: mmc3.xlsx-RPE_subcellular_localisation-Unnamed_820
Genes (9): AHNAK2 DBNL DHX16 DPM1 EXOSC10 PCBP1 RPL37A SF3B6 VPS54

Column: mmc3.xlsx-RPE_subcellular_localisation-Unnamed_821
Genes (9): AGPAT2 MAP4 MOGS PPP1R10 RALB RPL37A SF3B3 SRPRB XRN2

Column: mmc3.xlsx-RPE_subcellular_localisation-Unnamed_822
Genes (9): EPS15 EXOSC10 FTL LNPK MSN NDUFS7 NSFL1C SRPRB TBCA

Column: mmc3.xlsx-RPE_subcellular_localisation-Unnamed_823
Genes (9): ARFGEF2 IGFBP5 MYLK NSFL1C PARK7 PPIH RAB5A TCOF1 XRN2

Column: mmc3.xlsx-RPE_subcellular_localisation-Unnamed_824
Genes (9): ASPSCR1 ATP6V1A CKAP4 FLNB FTL MYH10 PARK7 SPR SURF4

Column: mmc3.xlsx-RPE_subcellular_localisation-Unnamed_825
Genes (9): CISD2 FLNB LONP1 NUDT16L1 PCNA SET TCOF1 TFAM WDR77

Column: mmc3.xlsx-RPE_subcellular_localisation-Unnamed_826
Genes (9): AGRN CKAP4 EIF3B MACROH2A1 NDUFB3 NDUFS6 RAMAC SPTAN1 TFAM

Column: mmc3.xlsx-RPE_subcellular_localisation-Unnamed_827
Genes (9): ASPH CLTA CNPY3 EGFR MACROH2A1 MTOR PCNA PLRG1 RPTOR

Column: mmc3.xlsx-RPE_subcellular_localisation-Unnamed_828
Genes (9): AGRN ATP6V1B2 DCTN1 PDHA1 PLRG1 SRP19 SSPN STXBP1 U2AF2

Column: mmc3.xlsx-RPE_subcellular_localisation-Unnamed_829
Genes (9): ASPH ERLIN2 GDI2 KIF21A PALLD RPL13 SCAI SEC61A1 SRP19

Column: mmc3.xlsx-RPE_subcellular_localisation-Unnamed_830
Genes (9): CDKN2AIP FASTKD5 GLUL KRT19 NDUFB9 PALLD PDHA1 SNRPA SRC

Column: mmc3.xlsx-RPE_subcellular_localisation-Unnamed_831
Genes (9): ADSS2 CDKN2AIP GDI2 HCFC1 LIN7C PEF1 PSIP1 RAB38 RAI14

Column: mmc3.xlsx-RPE_subcellular_localisation-Unnamed_832
Genes (9): BANF1 FASTKD5 GUK1 HSD17B12 IDH3B PEPD RAI14 RCC1 RPL30

Column: mmc3.xlsx-RPE_subcellular_localisation-Unnamed_833
Genes (9): ACAT2 FADS3 GLDC MPP2 PSIP1 RAB14 RPL30 SART1 SNRPC

Column: mmc3.xlsx-RPE_subcellular_localisation-Unnamed_834
Genes (9): EI24 HDAC2 HSPG2 IDH3B MPP2 MYBBP1A PCMT1 PSMC5 THOC2

Column: mmc3.xlsx-RPE_subcellular_localisation-Unnamed_835
Genes (9): C3 CDC73 CPPED1 GLDC GPM6A HDAC2 NUP93 SPTBN2 TAP2

Column: mmc3.xlsx-RPE_subcellular_localisation-Unnamed_836
Genes (9): ANK3 CCAR2 CFL1 MYBBP1A NIBAN1 PADI2 RFC1 SPTBN2 VASP

Column: mmc3.xlsx-RPE_subcellular_localisation-Unnamed_837
Genes (9): CFL1 CKAP5 CLIC1 CPPED1 DDX23 PGM2 SLC2A13 SYMPK VTA1

Column: mmc3.xlsx-RPE_subcellular_localisation-Unnamed_838
Genes (9): CACYBP CKAP5 COL4A1 DSC2 PAFAH1B2 RFC1 RPL4 SNRPB2 TP53BP1

Column: mmc3.xlsx-RPE_subcellular_localisation-Unnamed_839
Genes (9): CELF1 NCLN NDUFC2 PAFAH1B2 PFDN2 PGM2 POGLUT2 RBM14 SOD3

Column: mmc3.xlsx-RPE_subcellular_localisation-Unnamed_840
Genes (9): CELF1 CTBP2 ENO2 FECH HLA-C RALY TAGLN2 TP53BP1 VPS26B

Column: mmc3.xlsx-RPE_subcellular_localisation-Unnamed_841
Genes (9): ACAD9 ANXA1 ENO2 MDH1 PBXIP1 RNMT SLC25A4 SOD3 UROD

Column: mmc3.xlsx-RPE_subcellular_localisation-Unnamed_842
Genes (9): CDK5RAP3 CLSTN1 FECH KRT18 MDH1 PMVK TJP1 UBA2 USP39

Column: mmc3.xlsx-RPE_subcellular_localisation-Unnamed_844
Genes (9): C2CD5 DAG1 EXOSC8 HSPB1 KRT18 PLOD2 PRKDC RRBP1 S100A13

Column: mmc3.xlsx-RPE_subcellular_localisation-Unnamed_846
Genes (9): BCAT1 BDH1 EXOSC8 GBA2 LPCAT1 PDS5B S100A7 SNAP23 SUDS3

Column: mmc3.xlsx-RPE_subcellular_localisation-Unnamed_847
Genes (9): ATP1B2 ATP6AP2 NUP153 PAK2 PDK1 S100A9 SUDS3 THY1 XRCC5

Column: mmc3.xlsx-RPE_subcellular_localisation-Unnamed_848
Genes (9): BDH1 CLU CXADR DAD1 LHPP NUP153 NUP160 SERPINA3 USO1

Column: mmc3.xlsx-RPE_subcellular_localisation-Unnamed_849
Genes (9): AGRN APP NME1-NME2 PDK1 PRPF3 RRP12 SNX27 USO1 ZC3H14

Column: mmc3.xlsx-RPE_subcellular_localisation-Unnamed_850
Genes (9): CA2 EXOSC4 LSM14A NRF1 PREP PRNP RPS16 RRP12 SERPINA3

Column: mmc3.xlsx-RPE_subcellular_localisation-Unnamed_851
Genes (9): ASPH CSTF3 JUP LSM14A NME1-NME2 NUP205 PHGDH RPL18 SNX4

Column: mmc3.xlsx-RPE_subcellular_localisation-Unnamed_852
Genes (9): GNAQ IPO7 ME1 NRF1 NUP37 NUP98 PC RPL18 XPO7

Column: mmc3.xlsx-RPE_subcellular_localisation-Unnamed_853
Genes (9): COLGALT1 DNM1L DSP GSTO1 HNRNPA0 JUP NIT2 NUP37 ZDHHC5

Column: mmc3.xlsx-RPE_subcellular_localisation-Unnamed_854
Genes (9): ACTN1 ACTN4 APPL1 DNM1L FLNA KRT8 PC RHOBTB3 UBE2N

Column: mmc3.xlsx-RPE_subcellular_localisation-Unnamed_855
Genes (9): ACTR1A GDI2 KPNB1 KRT8 MYEF2 NDUFA10 NIT2 TWF1 ZNF207

Column: mmc3.xlsx-RPE_subcellular_localisation-Unnamed_856
Genes (9): ACTN1 CNN3 ELMO2 HNRNPC LAMA5 MOSPD2 PRKCD SNRNP200 TWF1

Column: mmc3.xlsx-RPE_subcellular_localisation-Unnamed_857
Genes (9): AMFR ATP8A1 CPNE1 GBP1 HNRNPC SRSF5 TGFB1I1 TRIM28 ZNF207

Column: mmc3.xlsx-RPE_subcellular_localisation-Unnamed_858
Genes (9): ANP32E FUBP3 GOT1 GRWD1 NUP58 PRKCD SIN3A SRSF5 VMA12

Column: mmc3.xlsx-RPE_subcellular_localisation-Unnamed_859
Genes (9): ANP32E AP2M1 BAG2 BCKDK CPPED1 PDLIM4 RPL26 SF3B2 TGFB1I1

Column: mmc3.xlsx-RPE_subcellular_localisation-Unnamed_860
Genes (9): ALDOA BAX PGM2 PSMA7 RPL26 RPL27 SHMT1 SIN3A SNRPA1

Column: mmc3.xlsx-RPE_subcellular_localisation-Unnamed_861
Genes (9): BCKDK GFAP KTN1 LGALS3 PGAM1 RPL27 SOD3 SUPT6H WDR24

Column: mmc3.xlsx-RPE_subcellular_localisation-Unnamed_862
Genes (9): ALDOA CD9 GFAP GNAS LSM4 MVP NCSTN NUP210 PRMT5

Column: mmc3.xlsx-RPE_subcellular_localisation-Unnamed_863
Genes (9): BASP1 CAPN2 CHCHD2 HSP90AB1 KTN1 LSM4 RHBDD1 RPA1 SHANK2

Column: mmc3.xlsx-RPE_subcellular_localisation-Unnamed_864
Genes (9): DTNA DYNLL1 EPS15 ERO1A FRZB MATN2 MVP SHANK2 UGDH

Column: mmc3.xlsx-RPE_subcellular_localisation-Unnamed_865
Genes (9): ARFGEF2 CHCHD2 DDX39B DTNA MYH14 NASP NUP35 PKM STT3A

Column: mmc3.xlsx-RPE_subcellular_localisation-Unnamed_866
Genes (9): ARID1A ASS1 DDX17 EMG1 ERO1A MYH14 PHC2 SERPINA3 STT3B

Column: mmc3.xlsx-RPE_subcellular_localisation-Unnamed_867
Genes (9): APEH DDX39B EMG1 NAT10 NME1-NME2 NUP62 PRPS1 SMU1 TALDO1

Column: mmc3.xlsx-RPE_subcellular_localisation-Unnamed_868
Genes (9): ANXA5 DDX17 DYNC1LI2 H3-7 IMPDH2 MPST NUP62 PICALM SH3GLB2

Column: mmc3.xlsx-RPE_subcellular_localisation-Unnamed_869
Genes (9): AP1G1 GLYR1 H3-7 HAGH LAMC1 MARCKS NDUFS4 SET SMU1

Column: mmc3.xlsx-RPE_subcellular_localisation-Unnamed_870
Genes (9): AKAP8L DAGLB FOLR1 MARCKS MPST MRPS9 POLR2E SMC1A YWHAB

Column: mmc3.xlsx-RPE_subcellular_localisation-Unnamed_871
Genes (9): AK1 CST3 FABP5 HAGH POLR2E RAB18 SLC35B2 SMARCE1 SRSF1

Column: mmc3.xlsx-RPE_subcellular_localisation-Unnamed_872
Genes (9): ABCB8 AIFM2 AKAP8L GSTP1 JUP MOCS1 PRPF31 RAB18 UGGT1

Column: mmc3.xlsx-RPE_subcellular_localisation-Unnamed_873
Genes (9): AIFM2 ALKBH5 CLTC CST3 DAB2IP NIT2 STXBP1 TMEM65 ZYX

Column: mmc3.xlsx-RPE_subcellular_localisation-Unnamed_876
Genes (9): DDX3X IQSEC1 NDUFB8 PDLIM5 PRKCD SNU13 THBS1 WDR33 YARS1

Column: mmc3.xlsx-RPE_subcellular_localisation-Unnamed_877
Genes (9): ALDOA GCN1 HDAC1 KDM1A NDUFAF1 PDLIM5 PTGES3 SRSF7 SUN1

Column: mmc3.xlsx-RPE_subcellular_localisation-Unnamed_878
Genes (9): ADAM10 EPPK1 KTN1 NCOR2 PPP1CA PTGES3 SNU13 SRC UBXN6

Column: mmc3.xlsx-RPE_subcellular_localisation-Unnamed_879
Genes (9): MVP NDUFA7 NUP133 RAB14 SERPINB6 SRCIN1 SRRM1 SUN1 TFIP11

Column: mmc3.xlsx-RPE_subcellular_localisation-Unnamed_880
Genes (8): EPPK1 ERO1A IFI30 KDM3B NCOR2 NFS1 TMED10 UBE2K

Column: mmc3.xlsx-RPE_subcellular_localisation-Unnamed_881
Genes (8): DLG3 HLA-A INSR P4HA2 PSMA6 SMCHD1 SRCIN1 TFIP11

Column: mmc3.xlsx-RPE_subcellular_localisation-Unnamed_1233
Genes (5): ALDH1L2 ATP6AP1 FKBP4 LTA4H SUCLG2

Column: mmc3.xlsx-RPE_subcellular_localisation-Unnamed_1234
Genes (5): FUCA2 IGF2BP3 NUP107 RBM15 SLC4A2

Column: mmc3.xlsx-RPE_subcellular_localisation-Unnamed_1235
Genes (5): FASTKD4 FLNA GAPDH POR RALA

Column: mmc3.xlsx-RPE_subcellular_localisation-Unnamed_1236
Genes (5): ACTR1A FLNB ITGA3 SRSF1 USP5

Column: mmc3.xlsx-RPE_subcellular_localisation-Unnamed_1237
Genes (5): COL11A1 HSD17B4 QPCTL RAB35 UGGT1

Column: mmc3.xlsx-RPE_subcellular_localisation-Unnamed_1238
Genes (5): CDC50A FAM8A1 LMBRD1 LRPAP1 PPP5C

Column: mmc3.xlsx-RPE_subcellular_localisation-Unnamed_1239
Genes (5): B4GALT7 BAG2 HARS2 SORCS2 SULF1

Column: mmc3.xlsx-RPE_subcellular_localisation-Unnamed_1240
Genes (5): DCN DDX41 LNPEP PSMA7 SDCBP

Column: mmc3.xlsx-RPE_subcellular_localisation-Unnamed_1241
Genes (5): GNAS MTX3 RBP1 SQOR VAMP3

Column: mmc3.xlsx-RPE_subcellular_localisation-Unnamed_1242
Genes (5): ERBIN MAPRE3 RCN1 SMARCA1 THBS1

Column: mmc3.xlsx-RPE_subcellular_localisation-Unnamed_1243
Genes (5): NDUFAF1 REEP6 RFC2 SPCS3 TM9SF3

Column: mmc3.xlsx-RPE_subcellular_localisation-Unnamed_1244
Genes (5): ADAM10 CDC5L MOGS MPP2 PKP2

Column: mmc3.xlsx-RPE_subcellular_localisation-Unnamed_1245
Genes (5): HSP90AB1 NDUFS7 RTCA SLC2A3 UQCRB

Column: mmc3.xlsx-RPE_subcellular_localisation-Unnamed_1246
Genes (5): DPM1 KRT14 PREB PTDSS1 SPR

Column: mmc3.xlsx-RPE_subcellular_localisation-Unnamed_1248
Genes (5): ARL3 EPS15 HEPH TMEM38A WDR77

Column: mmc3.xlsx-RPE_subcellular_localisation-Unnamed_1249
Genes (5): CAPN1 COL5A1 MFN2 PLOD1 PPIG

Column: mmc3.xlsx-RPE_subcellular_localisation-Unnamed_1250
Genes (5): AKR7A2 CFL1 GTF3C5 OXCT1 WBP11

Column: mmc3.xlsx-RPE_subcellular_localisation-Unnamed_1251
Genes (5): ATIC CKAP5 GHITM ITGB4 LYZ

Column: mmc3.xlsx-RPE_subcellular_localisation-Unnamed_1252
Genes (5): GTF3C4 LIPG SERPINH1 TTR UQCRC1

Column: mmc3.xlsx-RPE_subcellular_localisation-Unnamed_1253
Genes (5): EXOSC2 GLG1 LMNB1 STBD1 TOR1AIP1

Column: mmc3.xlsx-RPE_subcellular_localisation-Unnamed_1254
Genes (5): DLD EPS8L2 NDUFB3 NUP133 POLR1C

Column: mmc3.xlsx-RPE_subcellular_localisation-Unnamed_1255
Genes (5): ASS1 CYB5R2 PSMA6 TMEM214 UNC13D

Column: mmc3.xlsx-RPE_subcellular_localisation-Unnamed_1256
Genes (5): MAN2A1 MDH1 PRPS1 SORBS3 VCL

Column: mmc3.xlsx-RPE_subcellular_localisation-Unnamed_1257
Genes (5): PGAM5 SET TARDBP TMED1 VPS13C

Column: mmc3.xlsx-RPE_subcellular_localisation-Unnamed_1258
Genes (5): CHERP IPO5 NDUFB7 RDH10 SPTAN1

Column: mmc3.xlsx-RPE_subcellular_localisation-Unnamed_1259
Genes (5): NDUFS5 PCDH7 TECR TFG THOC1

Column: mmc3.xlsx-RPE_subcellular_localisation-Unnamed_1260
Genes (5): CAT CSTF2 FNDC3A SNAP29 VAC14

Column: mmc3.xlsx-RPE_subcellular_localisation-Unnamed_1261
Genes (5): DAG1 GSTM2 MIF PDGFRB SF3A3

Column: mmc3.xlsx-RPE_subcellular_localisation-Unnamed_1262
Genes (5): CLTA HACD3 MOCS1 PLXNB3 SF3A1

Column: mmc3.xlsx-RPE_subcellular_localisation-Unnamed_1263
Genes (5): ACADS C2CD5 FAF2 HDAC1 SNRPD3

Column: mmc3.xlsx-RPE_subcellular_localisation-Unnamed_1264
Genes (5): CRB2 MAPK1 NUP153 RBM25 SSPN

Column: mmc3.xlsx-RPE_subcellular_localisation-Unnamed_1265
Genes (5): ATP1A3 PEF1 SEC61A1 SLC25A1 TMED2

Column: mmc3.xlsx-RPE_subcellular_localisation-Unnamed_1266
Genes (5): ELOB NDUFA8 RAB38 RTCB USO1

Column: mmc3.xlsx-RPE_subcellular_localisation-Unnamed_1267
Genes (5): AP1S2 DES MLYCD MYH9 PTGIS

Column: mmc3.xlsx-RPE_subcellular_localisation-Unnamed_1268
Genes (5): LIMS1 PEPD PHF5A RAB2A ROMO1

Column: mmc3.xlsx-RPE_subcellular_localisation-Unnamed_1269
Genes (5): AARS2 NFS1 PRDX1 SLC25A10 SUPT16H

Column: mmc3.xlsx-RPE_subcellular_localisation-Unnamed_1270
Genes (5): CNTN1 FKBP3 MAP2K2 OGDHL SSR1

Column: mmc3.xlsx-RPE_subcellular_localisation-Unnamed_1271
Genes (5): CSE1L LIN7A PRPF4 PYGL RAP2A

Column: mmc3.xlsx-RPE_subcellular_localisation-Unnamed_1272
Genes (5): ATP6V1D CLIC4 DNM1L MAPK3 MBOAT7

Column: mmc3.xlsx-RPE_subcellular_localisation-Unnamed_1273
Genes (5): ABCA7 C3 HMGCL ITGA7 MTHFD1

Column: mmc3.xlsx-RPE_subcellular_localisation-Unnamed_1274
Genes (5): APEX1 DDX18 HNRNPR STRA6 VASP

Column: mmc3.xlsx-RPE_subcellular_localisation-Unnamed_1275
Genes (5): COX4I1 PABPN1 RING1 SYMPK TYR

Column: mmc3.xlsx-RPE_subcellular_localisation-Unnamed_1276
Genes (5): ANKFY1 BRD4 HSPG2 PYGB UROD

Column: mmc3.xlsx-RPE_subcellular_localisation-Unnamed_1277
Genes (5): CSTF1 DCPS PTPRM TAP2 UBA2

Column: mmc3.xlsx-RPE_subcellular_localisation-Unnamed_1278
Genes (5): CTSZ KRT9 NCBP1 SEC22B SNRNP40

Column: mmc3.xlsx-RPE_subcellular_localisation-Unnamed_1279
Genes (6): ARL2 FKBP4 FNBP4 IDH3G MRTO4 SLC16A3

Column: mmc3.xlsx-RPE_subcellular_localisation-Unnamed_1280
Genes (6): FUCA2 NDUFS3 RPL27 SBDS SDHB STS

Column: mmc3.xlsx-RPE_subcellular_localisation-Unnamed_1281
Genes (6): CAPG CLIC1 DTNA IDUA PGRMC1 RALA

Column: mmc3.xlsx-RPE_subcellular_localisation-Unnamed_1282
Genes (6): COL4A1 GTF3C3 NUP62 PIN1 QPCTL STAG2

Column: mmc3.xlsx-RPE_subcellular_localisation-Unnamed_1283
Genes (6): ABCD1 FARP1 GPC1 HLA-C PPP5C SYNGR3

Column: mmc3.xlsx-RPE_subcellular_localisation-Unnamed_1284
Genes (6): B4GALT7 HNRNPK NUTF2 RER1 TUBA4A YWHAE

Column: mmc3.xlsx-RPE_subcellular_localisation-Unnamed_1285
Genes (6): CUL3 DCN DHX16 HSPB1 PLA2G15 SLC37A4

Column: mmc3.xlsx-RPE_subcellular_localisation-Unnamed_1286
Genes (6): CSTA HSDL1 PPP1R10 STIM1 VAMP3 YWHAH

Column: mmc3.xlsx-RPE_subcellular_localisation-Unnamed_1287
Genes (6): CDIPT EXOSC10 PMPCB RAB18 RBBP5 RCN1

Column: mmc3.xlsx-RPE_subcellular_localisation-Unnamed_1288
Genes (6): AGA CTSH NMNAT1 PPP1R9B RFC2 SNAP23

Column: mmc3.xlsx-RPE_subcellular_localisation-Unnamed_1289
Genes (6): DAD1 FTL GNAZ PAF1 PKP2 PSMD3

Column: mmc3.xlsx-RPE_subcellular_localisation-Unnamed_1290
Genes (6): AIFM2 ATP6V0A1 HNRNPL SF1 SLC2A3 ZC3H14

Column: mmc3.xlsx-RPE_subcellular_localisation-Unnamed_1291
Genes (6): CAD EHD1 KRT14 LMAN1 SF3A2 SLC3A2

Column: mmc3.xlsx-RPE_subcellular_localisation-Unnamed_1292
Genes (6): CLTC NDUFB4 RAB10 RPS16 RSU1 SGTA

Column: mmc3.xlsx-RPE_subcellular_localisation-Unnamed_1293
Genes (5): ADD1 PLIN3 SNX4 SUGT1 TMEM38A

Column: mmc3.xlsx-RPE_subcellular_localisation-Unnamed_1294
Genes (6): KRT5 MAOB NAMPT PLOD1 SH3GLB1 TMEM175

Column: mmc3.xlsx-RPE_subcellular_localisation-Unnamed_1295
Genes (6): KRT1 NCAM1 NUP54 OXCT1 TPM2 WASL

Column: mmc3.xlsx-RPE_subcellular_localisation-Unnamed_1296
Genes (6): APRT ITGB4 KRT6B PLOD3 RCC1L SCARB2

Column: mmc3.xlsx-RPE_subcellular_localisation-Unnamed_1297
Genes (6): ATP6AP2 DHRS3 SDHA UQCRC1 XPO7 YKT6

Column: mmc3.xlsx-RPE_subcellular_localisation-Unnamed_1298
Genes (6): BST2 FDFT1 GLG1 GRPEL1 NUP160 SUPT4H1

Column: mmc3.xlsx-RPE_subcellular_localisation-Unnamed_1299
Genes (6): COLGALT1 DLD LIG3 MGLL PLP1 TAX1BP3

Column: mmc3.xlsx-RPE_subcellular_localisation-Unnamed_1300
Genes (6): ACTN4 PFN1 PRODH UNC13D UQCRQ ZFR

Column: mmc3.xlsx-RPE_subcellular_localisation-Unnamed_1301
Genes (5): ABCB6 CCDC47 NDUFA10 PSMD5 SNX12

Column: mmc3.xlsx-RPE_subcellular_localisation-Unnamed_1302
Genes (6): ATXN10 DDX5 LPP NANS PCNA VDAC1

Column: mmc3.xlsx-RPE_subcellular_localisation-Unnamed_1303
Genes (6): ABCB7 AP2B1 DUSP3 MCCC1 PRNP VCL

Column: mmc3.xlsx-RPE_subcellular_localisation-Unnamed_1304
Genes (6): ALDOC ASPH CPT1A PACSIN1 PDLIM4 TMED1

Column: mmc3.xlsx-RPE_subcellular_localisation-Unnamed_1305
Genes (6): IPO7 LGALS3 MANBA NDUFB7 SERPINB6 TCIRG1

Column: mmc3.xlsx-RPE_subcellular_localisation-Unnamed_1306
Genes (6): EPPK1 PDHA1 RIDA SRI TECR WFS1

Column: mmc3.xlsx-RPE_subcellular_localisation-Unnamed_1307
Genes (6): CD82 CERS1 HNRNPH3 NDUFB6 SNAP29 VPS4A

Column: mmc3.xlsx-RPE_subcellular_localisation-Unnamed_1308
Genes (5): CCAR1 CSNK1G2 CTSC EMILIN1 MIF

Column: mmc3.xlsx-RPE_subcellular_localisation-Unnamed_1309
Genes (5): PI4KA PIK3C2A PRPF19 PTPRA SF3A1

Column: mmc3.xlsx-RPE_subcellular_localisation-Unnamed_1310
Genes (5): KRAS PDHX PRPF6 PSIP1 SNRPD3

Column: mmc3.xlsx-RPE_subcellular_localisation-Unnamed_1311
Genes (5): GSTM3 MAPK1 NDUFA9 PFKP YBX3

Column: mmc3.xlsx-RPE_subcellular_localisation-Unnamed_1312
Genes (5): CPSF6 GLDC RAB33A SART3 SLC25A1

Column: mmc3.xlsx-RPE_subcellular_localisation-Unnamed_1313
Genes (5): DSC1 IL33 LTA4H PDXP TMPO

Column: mmc3.xlsx-RPE_subcellular_localisation-Unnamed_1314
Genes (5): MGP MYBBP1A RDH5 RTCB SMARCC2

Column: mmc3.xlsx-RPE_subcellular_localisation-Unnamed_1315
Genes (5): ATP8A1 DYNC1LI2 MYG1 MYH9 NUP107

Column: mmc3.xlsx-RPE_subcellular_localisation-Unnamed_1316
Genes (5): KRR1 L2HGDH LAMC1 NUP58 PHF5A

Column: mmc3.xlsx-RPE_subcellular_localisation-Unnamed_1317
Genes (5): CYP27A1 GAPDH SLC27A2 SUPT16H YWHAQ

Column: mmc3.xlsx-RPE_subcellular_localisation-Unnamed_1318
Genes (5): CAB39 FKBP3 RFC1 SRP14 USP5

Column: mmc3.xlsx-RPE_subcellular_localisation-Unnamed_1319
Genes (5): CMAS COX5B IGF1R PARP4 PYGL

Column: mmc3.xlsx-RPE_subcellular_localisation-Unnamed_1320
Genes (5): ATP6V1D MFGE8 MRPS9 RAB35 TP53BP1

Column: mmc3.xlsx-RPE_subcellular_localisation-Unnamed_1321
Genes (5): ALDH1L2 IQGAP1 MTHFD1 SOD3 SRSF9

Column: mmc3.xlsx-RPE_subcellular_localisation-Unnamed_1322
Genes (5): APEX1 CD9 CDC50A IGF2BP3 UQCRC2

Column: mmc3.xlsx-RPE_subcellular_localisation-Unnamed_1323
Genes (5): FASTKD4 MTREX NDUFB10 PABPN1 PSME1

Column: mmc3.xlsx-RPE_subcellular_localisation-Unnamed_1324
Genes (5): GALNT1 HARS2 PYGB RNMT SRSF1

Column: mmc3.xlsx-RPE_subcellular_localisation-Unnamed_1325
Genes (5): CSTF1 LNPEP NCBP3 NPC1 UGGT1

Column: mmc3.xlsx-RPE_subcellular_localisation-Unnamed_1327
Genes (5): CBX8 DAB2IP EXOSC8 IDH3G RBP1

Column: mmc3.xlsx-RPE_subcellular_localisation-Unnamed_1328
Genes (5): AFDN FAM8A1 SF3B6 STS TXNL4A

Column: mmc3.xlsx-RPE_subcellular_localisation-Unnamed_1329
Genes (5): BCKDHA PGRMC1 REEP6 SULF1 XRCC5

Column: mmc3.xlsx-RPE_subcellular_localisation-Unnamed_1330
Genes (5): GPS1 MOGS SAE1 SDCBP STAG2

Column: mmc3.xlsx-RPE_subcellular_localisation-Unnamed_1331
Genes (5): ABCD1 NDUFS7 RFC4 SQOR TIMM44

Column: mmc3.xlsx-RPE_subcellular_localisation-Unnamed_1332
Genes (5): DYNLL1 NUTF2 PPP1R7 PSMB6 THBS1

Column: mmc3.xlsx-RPE_subcellular_localisation-Unnamed_1333
Genes (5): HNRNPA3 NDUFAF1 PLA2G15 PRDM16 SPR

Column: mmc3.xlsx-RPE_subcellular_localisation-Unnamed_1334
Genes (5): ADAM10 HSDL1 PDK1 SH3BGRL3 WDR77

Column: mmc3.xlsx-RPE_subcellular_localisation-Unnamed_1335
Genes (5): CTSH MFN2 PREB SF3B4 STT3A

Column: mmc3.xlsx-RPE_subcellular_localisation-Unnamed_1336
Genes (5): LRPPRC NME1-NME2 PAF1 S100A11 TTR

Column: mmc3.xlsx-RPE_subcellular_localisation-Unnamed_1337
Genes (5): ARL3 HNRNPL PLXNA1 RHOB STBD1

Column: mmc3.xlsx-RPE_subcellular_localisation-Unnamed_1338
Genes (5): AP1G1 ATP6V1C2 NDUFB3 PPIG SF3A2

Column: mmc3.xlsx-RPE_subcellular_localisation-Unnamed_1339
Genes (5): COXFA4L2 IRF2BPL SGTA VPS54 WBP11

Column: mmc3.xlsx-RPE_subcellular_localisation-Unnamed_1340
Genes (5): JUP LYZ TBCB TMEM214 UBXN4

Column: mmc3.xlsx-RPE_subcellular_localisation-Unnamed_1341
Genes (5): HSPA2 LIPG LNPK PLIN3 TARDBP

Column: mmc3.xlsx-RPE_subcellular_localisation-Unnamed_1342
Genes (5): NAMPT PEBP1 PPP3CB RAB5A TFG

Column: mmc3.xlsx-RPE_subcellular_localisation-Unnamed_1343
Genes (5): ATP6V1A CAT NUP133 SIN3A WASL

Column: mmc3.xlsx-RPE_subcellular_localisation-Unnamed_1344
Genes (5): BCKDK CISD2 GSTM2 PLOD3 UBE2K

Column: mmc3.xlsx-RPE_subcellular_localisation-Unnamed_1345
Genes (5): CCNA2 CLTA PSMA6 QPRT YKT6

Column: mmc3.xlsx-RPE_subcellular_localisation-Unnamed_1346
Genes (5): ACADS CAMK2B MAN2A1 NDUFS6 SUPT4H1

Column: mmc3.xlsx-RPE_subcellular_localisation-Unnamed_1347
Genes (5): CAST EGFR SEC61A1 TAX1BP3 VPS13C

Column: mmc3.xlsx-RPE_subcellular_localisation-Unnamed_1348
Genes (5): ADNP IPO5 NONO PFN1 SNRPA

Column: mmc3.xlsx-RPE_subcellular_localisation-Unnamed_1349
Genes (5): ATP6V1B2 CCDC47 DDX39B RAB38 THOC1

Column: mmc3.xlsx-RPE_subcellular_localisation-Unnamed_1350
Genes (5): DDX5 ERLIN2 MYH11 PTGIS USP14

Column: mmc3.xlsx-RPE_subcellular_localisation-Unnamed_1351
Genes (5): DUSP3 NDUFB9 PEPD PGM5 SLC7A5
